Source: Rummagene, which extracts columns of genes from supplementary tables. Genes are given as human symbols even where the study used another organism, and not in the table's order.

Genes (8): CD14, CRP, CST3, HGFAC, LBP, MASP1, PCOLCE, PON3
Column: CTM2-12-e947-s002.xls-Supplementary_Table_S14-Unnamed_1
Caption: of the 55 early NSCLC patients included in the study is illustrated in Table **S1**  Supporting Information. Additional file 2: Table S1. Clinical features of NSCLC patients. Table S2. Data teleprocessing statistics and quality control information of 16S DNA sequencing. Table S3. Bacterial libraries after taxonomic assignment of OTUs at 97% minimum similarity level. Tables S4–S8 show gut microbial community features of LC patients at various levels: Table S4. phylum level; Table S5. class level; Table S6. order level; Table S7. family level; Table S8. genus level. Table S9. Differential metabolites in serum samples between the LC patients and healthy controls. Table S10. Differential metabolites in tumour samples between the LC patients and healthy controls. Table S11. Intersected metabolic pathways of differential metabolites in serum‐/tissues‐based metabolomics. Table S12. ROC curves of diagnostic performance for each metabolite in tissue‐based metabolomics. Table S13. Proteins in the serum‐based proteomics analysis. Table S14. Summary of differentially expressed proteins in serum samples of LC and healthy controls  Click here for additional data file

Paper: PMC9218934
